Source: Rummagene, which extracts columns of genes from supplementary tables. Genes are given as human symbols even where the study used another organism, and not in the table's order.

Genes (16): ADSL AIDA APOH ASIP GALNT16 GSTM1 ITIH4 LGR5 MAPK3 MST1 NCF1 NELL1 NME4 PCSK9 PNKP RGMB
Column: NIHMS2038838-supplement-Supplemental_Table_2__A-F_.pdf-5-Supplementary_Table_2F_All-cause_heart_failure_in_a_European_population

Genes (17): ADSL AIDA APOH ASIP GALNT16 GSTM1 ITIH4 LGR5 MAPK3 MST1 NCF1 NELL1 NME4 PCSK9 PNKP RGMB TNXB
Column: NIHMS2038838-supplement-Supplemental_Table_2__A-F_.pdf-5-Unnamed_0

Genes (14): C2 CDKN1A CLCNKA DNAJC18 FKBP7 MTSS1 MZB1 NMB PRKRA PROM1 PXN SLC23A1 SMARCB1 TIAL1
Column: NIHMS2038838-supplement-Supplemental_Table_3__A-F_.pdf-0-Unnamed_1

Genes (13): ALPK3 CDKN1A CLCNKA DNAJC18 FLNC MTSS1 MZB1 NMB PRKRA PXN SMARCB1 TAPT1 TIAL1
Column: NIHMS2038838-supplement-Supplemental_Table_3__A-F_.pdf-1-GeneCount

Genes (8): FKBP7 HSPA4 IGF2 MYOZ1 PRKRA PSMC3 THBS4 WNT3
Column: NIHMS2038838-supplement-Supplemental_Table_3__A-F_.pdf-3-Unnamed_1

Genes (9): FKBP7 HSPA4 IGF2 MYOZ1 PLEKHA3 PRKRA PSMC3 THBS4 WNT3
Column: NIHMS2038838-supplement-Supplemental_Table_3__A-F_.pdf-4-GeneCount

Genes (7): HSPA4 IGF2 MYOZ1 PLEKHA3 PSMC3 THBS4 WNT3
Column: NIHMS2038838-supplement-Supplemental_Table_3__A-F_.pdf-5-GeneCount

Genes (15): CLCNKA FKBP7 MAP3K7 MTSS1 MZB1 NMB PRKRA PROM1 PXN RAB5A SH2B3 SLC23A1 TIAL1 TWF2 YIPF5
Column: NIHMS2038838-supplement-Supplemental_Table_3__A-F_.pdf-7-Unnamed_1

Genes (13): ALPK3 MAP3K7 MTSS1 NMB PRKRA PROM1 PXN RAB5A SH2B3 SMARCB1 TIAL1 TWF2 YIPF5
Column: NIHMS2038838-supplement-Supplemental_Table_3__A-F_.pdf-8-GeneCount

Genes (5): MAP3K7 NMB SH2B3 TAPT1 TIAL1
Column: NIHMS2038838-supplement-Supplemental_Table_3__A-F_.pdf-9-GeneCount

Genes (11): ACHE DAG1 ENG FKBP7 GPX1 PLN PRKRA SH2B3 TIAL1 TWF2 ZFPM1
Column: NIHMS2038838-supplement-Supplemental_Table_3__A-F_.pdf-11-GeneCount

Genes (14): ACHE DAG1 ENG GIGYF1 GPX1 PLEKHA3 PLN PRKRA SH2B3 SRRT TIAL1 TWF2 USP4 ZFPM1
Column: NIHMS2038838-supplement-Supplemental_Table_3__A-F_.pdf-12-GeneCount

Genes (11): ACHE AMT ENG FOXA3 GPX1 PLEKHA3 PLN SYMPK TCTA TWF2 ZFPM1
Column: NIHMS2038838-supplement-Supplemental_Table_3__A-F_.pdf-13-GeneCount

Genes (13): ABHD17C AGAP5 ERBB2 IRAK1BP1 MYOZ1 NPC1 PLAU POFUT4 PSRC1 RMC1 RNF11 SEC24C STRN
Column: NIHMS2038838-supplement-Supplemental_Table_1__A-F_.pdf-15-gene_name

Genes (17): C5orf47 CAV1 CRTC1 CTNNAL1 ERBB2 FAM131C FBXL20 IRAK1BP1 MED1 MIEN1 MMP11 NPC1 PGAP3 PHIP RMC1 TTC39A UPF1
Column: NIHMS2038838-supplement-Supplemental_Table_1__A-F_.pdf-16-gene_name

Genes (16): ACTN2 ADM CLIC1 CRIP3 ECE2 FLNC IRAK1BP1 MMP11 NPC1 P4HA1 PHIP PNMT RIC8B TMEM263 TTC39A USP36
Column: NIHMS2038838-supplement-Supplemental_Table_1__A-F_.pdf-17-gene_name

Genes (19): AMPD3 BACE2 BPTF CDKN2B CRIP3 CTNNAL1 GPANK1 IRAK1BP1 NFKBIL1 NMB PGAP3 PHACTR1 PNMT PSRC1 SPATS2L TMEM263 USP36 WNT3 ZBTB17
Column: NIHMS2038838-supplement-Supplemental_Table_1__A-F_.pdf-18-gene_name

Genes (19): BACE2 CRIP3 CTNNAL1 CYTH1 E2F6 FBXL20 FLNC HSPB7 MLIP NPC1 PGAP3 POM121C PPP1R1B RIC8B RRAGD SLC35D4 SRSF3 USP36 WDR73
Column: NIHMS2038838-supplement-Supplemental_Table_1__A-F_.pdf-19-gene_name

Genes (28): AGPAT1 ALPK3 CAV2 CCDC136 CTNNAL1 CWC25 CYTH1 DCLRE1B E2F6 ELP1 ERBB2 FBXL20 GGCX GPX1 GTF2I HSD17B12 MED22 MLF1 MLIP NELFE NR3C1 POM121C PRRT1 TMEM245 TMEM263 USP36 USP54 WNT3
Column: NIHMS2038838-supplement-Supplemental_Table_1__A-F_.pdf-20-gene_name

Genes (19): ALG3 AOPEP CDKN1A CRIM1 CRIP3 CTNNAL1 E2F6 EDNRA EVI5 GGCX GTF2I GTF2IRD2 INKA1 MIA3 NCF1 PEAK1 PGAP3 PROB1 SPATS2L
Column: NIHMS2038838-supplement-Supplemental_Table_1__A-F_.pdf-21-gene_name

Genes (26): ABHD17C AGPAT1 CAMK2G CDHR4 CFAP70 DCAKD DCLRE1B EDNRA FAM149B1 GLP1R HNRNPA0 HSD17B12 HSPB7 ILRUN INKA1 IP6K1 KCNK3 MIA3 MLIP MTSS1 NCF1 PNKP PNMT PSMA5 SLC23A1 WWP2
Column: NIHMS2038838-supplement-Supplemental_Table_1__A-F_.pdf-22-gene_name

Genes (20): BCAR1 CAST CDKN1A EDNRA ENPEP FOXK1 GGCX GOSR2 HSD17B12 LTN1 METTL16 NEK10 NELFE NMB PHIP PTPMT1 RNF123 TFAP2B TMEM263 USP54
Column: NIHMS2038838-supplement-Supplemental_Table_1__A-F_.pdf-23-gene_name

Genes (24): AGPAT1 B9D1 BACE2 CHMP3 DNAJC18 DNAJC9 FGF5 GGCX GOSR2 GTF2I HHIPL1 ILRUN INKA1 IP6K1 MAPK7 MLF1 NUDT13 PSMG1 PTPMT1 RARRES1 RDH10 SAPCD1 USP36 XPO7
Column: NIHMS2038838-supplement-Supplemental_Table_1__A-F_.pdf-24-gene_name

Genes (24): CCDC136 CHMP3 DCAKD DNAJC18 ELP1 ERBB2 FAM13B GGCX GPX1 HAGHL HSD17B12 HYKK IHO1 IP6K1 KLHDC8B MLF1 NCR3 NPC1 PHTF1 RNF112 TMEM170A USP54 WWP2 XPO7
Column: NIHMS2038838-supplement-Supplemental_Table_1__A-F_.pdf-25-gene_name

Genes (25): AGPAT1 AIDA AMT BACE2 DNAJC18 DNAJC9 ELP1 FAM131C GNRHR IHO1 IRAK1BP1 NUDT13 POLK PTPMT1 RFC1 RNF112 SEC24C SLC5A11 SLC6A6 SMG6 STARD3 TMEM170A USP4 USP54 ZC3HC1
Column: NIHMS2038838-supplement-Supplemental_Table_1__A-F_.pdf-26-gene_name

Genes (25): AMT ATF6B BPTF C17orf58 CDC16 CRTC1 DCAKD EVI5 GOSR2 HEATR5B ILRUN LETMD1 NAT9 NOS3 PRKCA RFC1 RPRML SLC44A4 SLC5A11 SNRPC SPEN SURF1 TMEM106B USP4 ZBTB46
Column: NIHMS2038838-supplement-Supplemental_Table_1__A-F_.pdf-27-gene_name

Genes (20): AIF1 ATF1 ATG9B BPTF CDC16 CELF1 DAG1 DDX39B ELP1 FAM180B MZB1 NICN1 PCNP PROB1 PTPMT1 RFC1 SLC5A11 STARD3 TMEM106B TNNT3
Column: NIHMS2038838-supplement-Supplemental_Table_1__A-F_.pdf-28-gene_name

Genes (29): AIDA ATF1 CCDC71 CDC16 CFB CHMP3 DCAKD DXO ELP1 GATAD1 GIPR HSPB7 IHO1 IP6K1 MIA3 MLF1 NKX2-5 NMT1 POLK PTPMT1 SKOR1 SLC23A1 TCTA TGFB1 TMEM150A TMEM170A USP39 VPS37B WNT3
Column: NIHMS2038838-supplement-Supplemental_Table_1__A-F_.pdf-29-gene_name

Genes (28): ABCG5 ABCG8 ACTN1 APEH B9D1 CHMP3 CLDN7 DCAKD DDX39B GSDMB HAGHL HLA-DQA2 HMBS HPR KLHDC8B MLF1 MLLT10 MST1R NMT1 PCNP PLPP3 RPAP2 SPATA24 TBC1D17 TBC1D2B TTC39A USP38 VAMP5
Column: NIHMS2038838-supplement-Supplemental_Table_1__A-F_.pdf-30-gene_name

Genes (20): ADCY5 ALPK3 AOPEP BAG6 C17orf58 CRIP3 DCAKD DCLRE1B DENND10 GFI1 HOXC6 MRPS16 NFKBIL1 NOS3 PSMG1 PTP4A1 SPATS2L TRUB2 TSPOAP1 TTC17
Column: NIHMS2038838-supplement-Supplemental_Table_1__A-F_.pdf-31-gene_name

Genes (12): AGAP5 CLIC1 NPC1 P4HA1 POFUT4 PSRC1 RMC1 RNF11 SEC24C SLC44A4 STRN UPF1
Column: NIHMS2038838-supplement-Supplemental_Table_1__A-F_.pdf-33-gene_name_zscore

Genes (14): ABCC10 BACE2 CLCNKA CRTC1 IRAK1BP1 MYOZ1 NPC1 P4HA1 PHIP PLAU STRN TTC39A USP36 USP54
Column: NIHMS2038838-supplement-Supplemental_Table_1__A-F_.pdf-34-gene_name

Genes (18): ADM BACE2 BPTF C5orf47 CYTH1 DNAJC9 ECE2 FAM149B1 GPANK1 IRAK1BP1 NELFE NUDT13 SAPCD1 SLC35D4 USP36 USP54 WNT3 ZBTB17
Column: NIHMS2038838-supplement-Supplemental_Table_1__A-F_.pdf-35-gene_name

Genes (14): ABHD17C AMPD3 ANXA7 BPTF CDKN2B CFAP70 CTNNAL1 DNAJC9 NPC1 NUDT13 PHACTR1 RIC8B USP36 WNT3
Column: NIHMS2038838-supplement-Supplemental_Table_1__A-F_.pdf-36-gene_name

Genes (17): CAMK2G CAV1 CFAP70 DCLRE1B ERBB2 GGCX LY6G6C NR3C1 NUDT13 PHACTR1 PHIP PNKP PNMT POM121C RIC8B RRAGD TMEM263
Column: NIHMS2038838-supplement-Supplemental_Table_1__A-F_.pdf-37-gene_name

Genes (22): DCLRE1B ERBB2 EVI5 FAM149B1 GGCX GIPR GTF2I HNRNPA0 HSD17B12 HYKK ILRUN LY6G6C MED1 MED22 MIEN1 NELFE NFKBIL1 PGAP3 PNMT RIC8B SPATS2L TMEM263
Column: NIHMS2038838-supplement-Supplemental_Table_1__A-F_.pdf-38-gene_name

Genes (21): AGPAT1 CRIP3 CTNNAL1 DCLRE1B FAM131C FAM13B FBXL20 GGCX GLP1R GTF2I GTF2IRD2 HSD17B12 ILRUN MED1 MLIP NCF1 PGAP3 PRRT1 TTC39A USP36 VPS37B
Column: NIHMS2038838-supplement-Supplemental_Table_1__A-F_.pdf-39-gene_name

Genes (21): AGPAT1 BHLHE22 CRIP3 DCAKD DNAJC9 E2F6 FBXL20 FBXO46 GPX1 HLA-DRB1 HSD17B12 LTN1 LY6G6C MIA3 MRPS16 NELFE NMB SEC24C TMEM170A TMEM245 VAMP5
Column: NIHMS2038838-supplement-Supplemental_Table_1__A-F_.pdf-40-gene_name

Genes (21): ACTN2 AIF1 CRIP3 CWC25 ECD EDNRA EVI5 FAM149B1 FBXL20 HSD17B12 IRAK1BP1 LETMD1 LGR4 MRPS16 NPC1 PNMT SURF1 TMEM263 VAMP5 WFS1 ZC3HC1
Column: NIHMS2038838-supplement-Supplemental_Table_1__A-F_.pdf-41-gene_name

Genes (28): AOPEP BACE2 BAG6 CAST CDHR4 CSNK2B E2F6 ENPEP EVI5 GATAD1 GOSR2 GPANK1 HOXC6 INKA1 MIA3 MLIP NELFE NPC1 PINX1 PTPMT1 RNF5 RPRML TMEM150A USP39 VAMP5 WDR73 WFS1 WNT3
Column: NIHMS2038838-supplement-Supplemental_Table_1__A-F_.pdf-42-gene_name

Genes (31): B9D1 BACE2 CAV2 CLDN7 CRIP3 CSNK2B CTNNAL1 DRD2 EDNRA EVI5 GOSR2 GSDMB GTF2I HLA-DQA2 HLA-DQB2 IP6K1 KLHDC8B PGAP3 PNKP PTPMT1 RIOK3 RNF112 RNF123 RNF5 SPATS2L TBC1D17 TMEM170A VAMP5 VPS37B WDR73 ZFYVE1
Column: NIHMS2038838-supplement-Supplemental_Table_1__A-F_.pdf-43-gene_name

Genes (22): B9D1 BAG6 BPTF CELF1 CHMP3 CRTC1 DCAKD FAM180B FLNC GTF2I ILRUN KLHDC8B MAPK7 PNMT PSMA4 PSMA5 PSRC1 PTPMT1 RNF112 RNF123 SLC35D4 SPEN
Column: NIHMS2038838-supplement-Supplemental_Table_1__A-F_.pdf-44-gene_name

Genes (26): ADAR AIDA BCAR1 BPTF CFB CHMP3 CTNNAL1 DENND10 E2F6 ELP1 GATAD1 GGCX HELZ HHIPL1 HP HPR HSPB7 PHTF1 PTPMT1 RNF123 SLC11A2 SMIM26 SMYD4 TMEM150A TMEM263 USP39
Column: NIHMS2038838-supplement-Supplemental_Table_1__A-F_.pdf-45-gene_name

Genes (29): AGER AGPAT1 AIDA ATP5MC1 C4A CCDC136 CTNNAL1 DCLRE1B ERBB2 GOLGA2 HLA-DQA1 IHO1 INKA1 KLHDC8B LETMD1 METTL16 MLIP NEGR1 NEK10 NMT1 PPP1R1B PSMG1 PTP4A1 SNRPC TMEM106B TNNT3 VWA7 WWP2 ZPR1
Column: NIHMS2038838-supplement-Supplemental_Table_1__A-F_.pdf-46-gene_name

Paper: PMC11822568
